Paper: PMC6301619
Gene lists read by software from the paper's tables and supplementary files (Rummagene). Names were converted to human gene symbols, whatever the organism studied; row order is not kept.

Column: pone.0208753.s007.xlsx-S3_Table-GENE
Caption: of 1kb with p<0.05, resulting in a list of 125 DMRs containing 396 MVPs (**S4 Table**)  Differentially methylated regions (DMRs), defined as regions with at least 3 MVPs within a region of 1kb with p<0.05, resulting in a list of 125 DMRs containing 396 MVPs.(XLSX)  Click here for additional data file
Genes (95): SLC10A4, VCPKMT, IL1R1, ELAVL2, PCDHA12, ABCD4, EHMT2, CCDC170, ADPRHL1, AICDA, LRRC37B, CADM1, SRD5A2, SCUBE2, HSPA1L, RAD51C, FOXI3, RANBP1, BDNF, KCNH1, CTNNA1, PCDHGA8, SKIC2, DCTN2, DIDO1, ASCL2, SDC4, KLHL1, WDR46, SUN1, ARPP19, MACROD2, EYA4, SGCE, IQCE, FBLN2, CD151, HOXD1, SLC32A1, SLC35B3, IFITM1, C6orf15, FKBPL, ADARB2, LRP5, SCHIP1, ADAMTSL3, GABRB3, LMOD2, LONP1, FABP9, PRRC2A, TECTB, REG3G, FXYD1, GRIK1, DAPK1, DOK7, PCDHGB6, OR12D2, ABCG8, PLEKHA5, DIRAS3, MAD1L1, PHACTR3, POM121L12, ADAM12, SLC22A10, NREP, TEAD1, GFPT1, UNKL, ANKRD30BL, FAM167A, ATP4A, KCNQ1, HOXA5, PLCXD3, H3C11, CSMD2, SH3PXD2B, KAZN, MEIS1, MYPN, CDH20, GPT, KRT2, PGLYRP2, PACRG, BRSK2, COG2, KCNQ2, SPTBN1, FOXL1, DLGAP2

Column: pone.0208753.s008.xlsx-S5_Table-Unnamed_1
Caption: AICDA, dividing samples into 91 AICDA non- (or low)-expressing samples and 39 AICDA-expressing samples (**S5 Table**)  Expression analysis of microarray data GSE39671.(XLSX)  Click here for additional data file
Genes (39): ARPP19, CSMD2, GPT, IL1R1, DIDO1, PRRC2A, ELAVL2, DAPK1, LONP1, NREP, SGCE, HOXA5, GFPT1, ADAMTSL3, ABCG5, UNKL, SKIC2, DIRAS3, GABRB3, FKBPL, LRP5, PLCXD3, SDC4, MEIS1, H3C11, PHACTR3, RAD51C, LMOD2, ABCG8, IQCE, ATP4A, SLC10A4, REG3G, ABCD4, AICDA, FBLN2, HOXD1, ADARB2, HSPA1L
